Paper: PMC10594727
Gene lists read by software from the paper's tables and supplementary files (Rummagene). Names were converted to human gene symbols, whatever the organism studied; row order is not kept.

Column: 13062_2023_428_MOESM13_ESM.xlsx-Sheet1-HILPDA
Caption: 12: Table S4, the top 500 most differential survival genes in HCC (Additional file **13**)  Additional file 13 Table S5. Top 500 most differential survival genes in HCC
Genes (421): ABCC5 ABCF3 ACKR1 ACOT7 ACOT8 ACYP1 ADAM12 ADAMTS5 ADH4 ADISSP ADRA2B AGPS AGTRAP AHSA1 AMD1 ANAPC1 ANKRD24 ANXA10 AP5Z1 APIP APLP2 APRT ARF4 ARHGAP39 ARHGEF39 ARMC10 ARMC7 ATIC ATP1B3 ATP6V0D2 AUNIP AURKA B3GAT3 B4GALT2 B4GALT5 BAMBI BBS7 BCL10 BIRC5 BRD8 BRD9 BRK1 BTNL9 C8B CAD CAPG CBX1 CBX2 CBX3 CCDC134 CCDC137 CCDC167 CCDC34 CCL14 CCNB1 CCT3 CCT4 CCT7 CD58 CDC20 CDC25C CDC42EP2 CDC45 CDCA2 CDCA5 CDCA8 CDK1 CDKN2C CDT1 CEBPZ CEBPZOS CELSR3 CENPI CENPM CENPQ CEP55 CES3 CFAP96 CFHR3 CFHR4 CHCHD2 CHEK1 CHMP3 CHORDC1 CIMAP3 CLEC3B CLIC1 CLTA CMSS1 CNTN6 COA4 COA8 COMMD3 COPRS CPS1 CRNKL1 CSTF2 CYB5D2 DDOST DDX11 DDX56 DENND5A DHDH DHX34 DLGAP4 DLGAP5 DNAJB2 DNASE1L3 DTYMK DUSP12 DYNC1H1 DYNC1LI1 DYNLL1 E2F2 E2F5 E2F8 EHMT2 EIF2B5 EIF2S2 EIF4A3 EIF5B ELOVL1 ENO1 ENTREP3 ERCC1 ERCC6L ERGIC3 ERI3 ERP29 ESCO2 ETV5 EWSR1 EXO1 EZH2 FAIM FAM24B FAM50A FANCL FBXO30 FBXO5 FFAR3 FHL3 FKBP4 FTSJ1 G6PD GAPDH GEMIN2 GNAI3 GNG5 GNL2 GP6 GPATCH4 GPSM2 GRIN2D GTF3C2 GYS2 H2AZ1 HAUS6 HCFC1 HDAC2 HEATR5A HEXB HM13 HMGA1 HOXD9 HSF2 IER3 IFT20 ILF2 ILKAP IMPDH1 INPP5F ISY1 ITGB1BP1 ITM2A JPT1 KDELR1 KIF11 KIF2C KIFC1 KPNA2 KRABD3 KTI12 LARS1 LCAT LLPH LMAN2L LPCAT1 LRRC41 LRRC42 LSM5 LYSET MAMSTR MAPKAPK5 MAPT MARCKSL1 MBOAT7 MCM10 MCM3 MCM7 MCM8 MED10 MED19 MED8 METTL1 METTL18 METTL5 MITD1 MIX23 MKI67 MKLN1 MMD MMP1 MMP10 MPV17 MRGBP MRPL11 MRPL35 MRPL36 MRPS15 MRTO4 MSANTD3 MTCH1 MTMR2 MUTYH MYL6B MYLK2 MYPOP N4BP3 NABP2 NAP1L4 NAT9 NCBP2 NCDN NDC1 NEIL3 NEK2 NEU1 NHERF1 NKX3-2 NME6 NOP58 NUF2 NUP155 NUP205 NUP37 NUP85 OIP5 PAIP1 PARD3 PDSS1 PES1 PET117 PGBD1 PHC2 PIGU PLOD2 POLD1 POLR2G POLR2L POLR3C POLR3D PPHLN1 PPIH PPIL1 PPM1G PPP1R14B PPP2R1A PRAF2 PRC1 PRDX1 PRMT3 PRPF39 PRR13 PRR19 PSMD1 PSMD13 PTDSS2 PTTG1 RAB24 RAB35 RAB42 RAB5IF RAD54L RAMP3 RAN RANBP1 RARS1 RBFA RBM14 RCL1 RDM1 REXO4 RGS20 RNF145 RNF24 RNF8 RNFT2 RPIA RPLP2 RPUSD3 RRP12 RRP8 RTL8A RTN3 SAC3D1 SAMD13 SCML2 SEC14L2 SEC61A1 SEC61G SF3A3 SF3B4 SFPQ SGO1 SGO2 SH3GLB1 SHLD1 SKA3 SLC11A1 SLC16A11 SLC16A3 SLC1A5 SLC22A1 SLC29A3 SLC30A6 SLC39A10 SLC41A3 SLC52A2 SLC9D1 SMG5 SMOX SMS SNRPA SNRPB2 SNRPD1 SNRPE SNX7 SOCS2 SPC25 SPINDOC SPP1 SRD5A3 SRL SRSF2 SRSF9 SSR3 ST6GALNAC4 STEAP1B STK39 SUPT3H SUPT5H TAF11 TAF3 TARDBP TARS1 TBL1XR1 TBX19 TCF21 TEDC2 THAP2 THAP3 TICRR TIMM23 TM2D1 TMED7-TICAM2 TMEM106C TMEM115 TMEM147 TMEM14C TMEM185B TMEM234 TMEM237 TMEM79 TOMM34 TOP2B TP53RK TRIP13 TRPC4AP TTLL1 TTLL4 TTYH3 TUBA1C TUBG1 TXNL4A UBAP2L UBE2D2 UBE2E1 UBE2S UBLCP1 UBXN2A UCK2 UPB1 UPF3B UQCC3 UQCRH USP39 VOPP1 VPS26A VPS37C VPS45 VPS72 WDHD1 WDR4 WDR77 XCR1 XPO5 XRCC3 YBX1 YIF1B ZBTB40 ZC2HC1A ZFPL1 ZNF133 ZNF239 ZNF248 ZNF408 ZNF516 ZNF576 ZNF691 ZNF789

Column: 13062_2023_428_MOESM14_ESM.xlsx-Sheet1-PPARD
Caption: HCC (Additional file 13: Table S5) and phospholipid biosynthetic process gene set (Additional file **14**)  Additional file 14 Table S6. Phospholipid biosynthetic process gene set
Genes (241): ABCA8 ABHD3 ABHD4 ABHD5 ABHD8 ACP6 ADGRF5 AGPAT1 AGPAT2 AGPAT3 AGPAT4 AGPAT5 AJUBA ALOX15 APOA1 APOA2 ATG14 ATM BECN1 BMX BPNT1 BPNT2 CDIPT CDS1 CDS2 CEPT1 CHAT CHKA CHKB CHPT1 CISH CLN3 CRLS1 CWH43 DGKA DGKB DGKD DGKE DGKG DGKH DGKQ DGKZ DHDDS DHRS7B DOLK DOLPP1 DPM1 DPM2 DPM3 EFR3A EFR3B ETNK1 ETNK2 FABP5 FADS1 FAR1 FDPS FGF2 FIG4 FITM1 FITM2 GGPS1 GNPAT GPAA1 GPAM GPAT2 GPAT3 GPAT4 HDHD5 HEXB HMGCS1 HMGCS2 HYCC1 HYCC2 IDI1 IDI2 IMPA1 IMPA2 INPP1 INPP4A INPP4B INPP5D INPP5E INPP5F INPP5J INPP5K INPPL1 IP6K1 IP6K2 IP6K3 IPMK ISYNA1 ITPKA ITPKB ITPKC LCAT LCLAT1 LIPH LIPI LPCAT1 LPCAT2 LPCAT3 LPCAT4 LPGAT1 LPIN1 MBOAT1 MBOAT2 MBOAT7 MFSD2A MPPE1 MTM1 MTMR1 MTMR14 MTMR2 MTMR3 MTMR4 MTMR6 MTMR7 MVD MVK NUS1 OCRL ORMDL1 ORMDL3 OSBP P3R3URF PCYT1A PCYT1B PCYT2 PEMT PGAP1 PGAP2 PGAP3 PGAP4 PGS1 PI4K2A PI4K2B PI4KA PI4KB PIGA PIGB PIGC PIGF PIGG PIGH PIGK PIGL PIGM PIGN PIGO PIGP PIGQ PIGS PIGT PIGU PIGV PIGW PIGX PIGY PIGZ PIK3C2A PIK3C2B PIK3C2G PIK3C3 PIK3CA PIK3CB PIK3CD PIK3CG PIK3R1 PIK3R2 PIK3R3 PIK3R4 PIK3R6 PIKFYVE PIP4K2A PIP4K2B PIP4K2C PIP5K1A PIP5K1B PIP5K1C PIP5KL1 PISD PITPNM1 PITPNM2 PITPNM3 PLA2G4A PLA2G4C PLA2G6 PLAAT3 PLCG2 PLD1 PLD2 PLSCR1 PLSCR3 PMVK PNPLA3 PTDSS1 PTDSS2 PTEN PTPMT1 SACM1L SAMD8 SELENOI SERAC1 SERINC1 SERINC4 SERINC5 SGMS1 SGMS2 SH3YL1 SLA2 SLC27A1 SLC44A1 SLC44A2 SLC44A3 SLC44A4 SLC44A5 SMG1 SOCS1 SOCS2 SOCS3 SOCS4 SOCS5 SOCS6 SOCS7 SPHK2 SPTLC1 SPTLC2 SRD5A3 SYNJ1 SYNJ2 TAFAZZIN TAMM41 TMEM150A TMEM38B TPTE2 TTC7A TTC7B UVRAG VAC14 VAPA
